Paper: PMC11000443
Source: Rummagene, which extracts columns of genes from supplementary tables. Genes are given as human symbols even where the study used another organism, and not in the table's order.

Column: etm-27-05-12506.nxml-Table_I-Gene
Genes (12): SLC38A9 SLC38A2 SLC38A6 GAPDH SLC38A7 SLC38A8 SLC38A10 SLC38A5 SLC38A3 SLC38A4 SLC38A11 SLC38A1
